Source: Rummagene, which extracts columns of genes from supplementary tables. Genes are given as human symbols even where the study used another organism, and not in the table's order.

Genes (17): CALCA, CCL2, CCL5, CXCL10, CXCL9, IL10, IL15, IL17A, IL2, IL3, IL4, IL5, IL6, IL7, IL9, LIF, VEGFA
Column: mmc1.xlsx-Supplementary_Table_2-Supplementary_Table_2_Correlation_analyses_from_ascites_from_ID8_tumor-bearing_mice_Spearman_correlation_analyses; mmc1.xlsx-Supplementary_Table_2-Unnamed_4; mmc1.xlsx-Supplementary_Table_2-Unnamed_8
Caption: Multimedia component 1

Paper: PMC9694096
